Gene lists read by software from the paper's tables and supplementary files (Rummagene). Names were converted to human gene symbols, whatever the organism studied; row order is not kept.

Genes (15): ATM CTU2 DLK1 FH JAK2 MAD1L1 MPL MRE11 NBN SH2B3 SP140 SP140L TCL1A TERT TM2D3
Column: 41576_2021_Article_356.nxml--Inherited_risk_locus_chromosome
Caption: CH risk loci have also been linked to diseases and processes of ageing (Table **2**)  Select germline risk loci associated with CH and diseases of ageingTERTCHEK2ATMTCL1A46/1 haplotypeSH2B3TET2MAD1L1RUNX1KPNA4–TRIM59GFI1BMPLTM2D3FNNEDD8TINF2NBNMRE11SP140HLATERCTP53BCL2BAXNPATCENPUMAD2L1

Genes (23): ATM BAX BCL2 CENPU CHEK2 FN1 GFI1B MAD1L1 MAD2L1 MPL MRE11 NBN NEDD8 NPAT RUNX1 SH2B3 SP140 TCL1A TERT TET2 TINF2 TM2D3 TP53
Column: 41576_2021_Article_356.nxml--Inherited_risk_locus_candidate_gene

Paper: PMC8117131
